Source: Rummagene, which extracts columns of genes from supplementary tables. Genes are given as human symbols even where the study used another organism, and not in the table's order.

Genes (7): CCR5, CCR6, CD27, CD4, CD8A, CXCR5, IL7R
Column: fonc-14-1380648.nxml-Table_1-Antibody

Paper: PMC11007165
